Paper: PMC10561294
Gene lists read by software from the paper's tables and supplementary files (Rummagene). Names were converted to human gene symbols, whatever the organism studied; row order is not kept.

Column: Table_1.xlsx-Sheet1-Unnamed_1
Caption: specificity. Sangon Biotech (Shanghai) Co. Ltd. synthesized primers using NCBI database mRNA sequences ( **Supplementary Table 1**)  Click here for additional data file
Genes (24): CXCL3, C5AR1, PTGS2, IL10, CCR1, RTN1, CSF2, CXCL16, TNF, OLIG1, IL1A, CXCL1, CD14, IL36G, ENG, EEPD1, PLXNB2, SERPINB7, IFNG, CSF1R, IL4, CXCL8, IL20, IL6

Column: Table_3.xlsx-Sheet1-id
Caption: unstimulated groups were obtained, of which 345 were up-regulated and 252 were down-regulated ( **Supplementary Table 3**)  Click here for additional data file
Genes (594): CYGB, LPAR1, PTGER3, CDKN2B, THAP2, MYMX, CCL3, C2CD4B, SLITRK4, CISH, CXCL3, MMP9, IL12B, PLD1, MYCL, GPR162, MSANTD3, APOE, CLEC4C, IL13, RTN4RL1, SIGLEC7, SLC22A1, ZNF385A, GREM1, LAYN, CLEC6A, RNF223, CLGN, AOC1, GCKR, SBK3, OR9A4, TMEM176B, LPL, VCAN, MILR1, SMOX, LHFPL6, SLC2A10, CXCL9, LONRF2, NWD2, LCN12, IL22, TTLL10, LAMC2, TYROBP, OR2B11, CARD9, PYCARD, ANGPTL7, MMP10, SPAG5, FAM89B, C5AR2, IL31RA, CAVIN1, CD1C, CEMIP, ETV7, OLFM1, RGS1, PDK4, GLIS1, CD1B, COL1A1, MUCL1, HS3ST1, RASAL1, SLC7A8, TNFRSF9, TTLL13, SERPIND1, GPR161, LILRA2, SLAMF1, RARRES1, ARHGEF40, ADAP2, THBS2, CXCL5, KLF5, SH2B2, B3GNT8, NIBAN2, SERPINB2, PHLDA2, ELL2, CEBPA, DAGLA, TNIP3, CD69, MMP3, CYP2S1, CLDN14, LAMB3, CD163, FAM216B, CCL1, OBSL1, ELOVL7, DYRK3, OR2I1, MYOF, HRH1, CLEC10A, CXCL1, PAPSS2, RTP5, PLXNB2, NLRP3, FCRL4, CCR1, TNFRSF21, ITGA6, DCSTAMP, TBC1D30, CREM, RTN4RL2, MARCO, LACC1, PTPRU, LRFN4, FNIP2, MRC2, KL, TNS1, RNF175, SLC7A7, PRDM8, NLRP12, NEU4, SEMA3A, IL20, PNKD, LRRC25, MEFV, FAM20C, HPN, PPP1R14C, PGAP1, MAFB, FPR3, STEAP1, BASP1, MGST1, IQANK1, HMOX1, XIRP1, SV2C, ALDH3B1, HES4, XCL1, STON2, M1AP, SIGLEC9, TEX9, SIGLEC15, GCM1, MSR1, ANTXR2, INSM1, ZFPM2, E2F7, MMP28, SEMA3F, SMTN, HAS1, SCARF1, IL36B, CELF3, BAHCC1, SCIMP, KREMEN2, EPB41L4B, DYNLT5, TMEM139, NT5E, IL37, RNF152, FAM81B, IRF4, FN1, SDS, NEURL3, CNFN, RNASE1, REM1, TNFSF9, HAS2, PLXDC2, RAI14, HECW2, RASD2, PLTP, TSLP, IFI30, NAV2, CD207, MMP7, PRL, G0S2, COLEC12, TNF, GGT5, CXCL8, GBP4, ELFN2, SIRPA, SCN4A, IGLON5, CACNA1D, CLEC7A, RASSF8, NOTCH3, TPST1, VSTM1, IL1R1, AVP, CTHRC1, TGFBI, PCARE, IL23A, KIF26A, ARHGEF10L, HAMP, TGFB2, MAMLD1, CLMB, ABCB5, TPBGL, GAS2L3, FBP1, EREG, MMP19, EYA4, SCN1B, ALPK2, DLL4, MCEMP1, CLEC4F, PDLIM7, COL16A1, L1TD1, FAM124A, BAALC, EDN1, CPXM1, GBP1, DNAJB5, IL6, IGSF3, PKD2L1, TMEM176A, NEDD4L, ULBP2, VPREB3, CSF2, MPZL1, P2RY14, KANK1, CD9, GPRC5A, ACTN2, CXCL10, IRF1, TMEM51, PTPRN, FOXA1, P2RY13, CCL20, FSD1L, BCL2A1, ST18, KLHL13, FXYD6, COL26A1, SLC8A1, CCL3L3, TNNI2, BAMBI, TFPI2, TMEM150B, SLC29A1, CALCA, CD1D, LAMA3, AREG, SPMIP2, LRRC43, GALR2, GPIHBP1, STEAP4, C5AR1, CDC42EP1, FCER1A, LILRB1, PTX3, HNMT, STRIP2, GJB2, IL10, GLIS3, CFAP99, MERTK, MAOA, GNAT1, CYP3A5, SIRPB2, SAPCD2, EEPD1, NTRK2, DDAH1, CLTRN, CLEC5A, KCNE5, TJP2, S100A8, LILRA1, SHISAL1, NRG1, IL1RN, IGSF9B, CHL1, LINGO4, NPFFR1, CYBB, LIPN, CD276, IL4, IL2RA, PRH1, HDAC10, EVC, MAP3K20, DTNA, ARNT2, SSTR2, MAS1, SCUBE1, CALD1, PCSK9, ABHD17C, ROS1, SIK1, CCL24, KCNJ11, GPR35, FERMT2, EBF1, GNG4, CACNB3, PFKFB4, PTGS2, CKB, IL15RA, SOCS2, NUSAP1, SLC26A9, ENPP3, PEG10, CD151, EPAS1, SERPINB7, HGF, DUSP5, LIF, KCNE3, EPHB1, PDE4B, ZNF503, HUS1B, C11orf91, SFR1, IL1B, OLIG2, IL24, TNFRSF11B, ELFN1, PRKAG3, GPR4, TRIM71, AK5, TFPI, ENG, SRGAP1, KHDRBS3, IL36RN, XCL2, NEK6, IFNG, FSCN1, SYT6, RHCG, HMGA2, KIF1A, TRAF3IP2, LY6K, PRR16, HCAR1, ZNF462, RTN1, GPC4, EHF, CXCL2, CYP1A1, FJX1, MYRIP, RAB7B, LRRC32, NPIPB6, TOX2, NFAM1, C1orf226, SACK1F, AKAP12, CX3CR1, ARHGAP22, EGR4, P2RX6, SMPD3, MRPS24, NR4A2, CYS1, CAMK1G, CMSS1, SPP1, GPC5, GADD45A, GJA1, TIFAB, FRMD4B, SLC10A6, GAPT, ZMYND15, ARHGAP20, ENOSF1, CNTNAP2, MS4A4A, GASK1B, CMKLR1, LRP1, DUSP4, CRISPLD1, TMIE, BATF2, TREH, C1QTNF1, SLC49A3, GSN, IL7, PNMA8C, KLHL33, DNER, MRAS, DUOX2, MARCKSL1, CD1A, MYO1B, PCBP3, P3H2, SLC6A3, PPP1R15A, PALM2AKAP2, NOCT, DPYSL4, RFX8, CST6, KRT5, PPARG, F3, PLOD2, MMP11, LHX9, SLC37A2, NRCAM, PMP22, BEX1, NPL, UCN2, LRRC15, FRMD7, RHEX, SPINK1, IGFN1, DUOXA2, NR4A3, C11orf96, TMEM255B, INSYN2A, ANKRD1, NCF2, CUEDC1, PRAM1, KCNJ2, FABP5, GJA4, CNKSR3, BCL2L14, CD274, GAL3ST2, HTRA1, UGT2B11, TAFA2, SDK2, CD14, IL36G, MPP3, RGL1, IL1A, NCF1, ALKAL2, GEM, PLA2G4A, MGAM, CXXC5, ECEL1, OLIG1, COL17A1, SH3BP1, SGIP1, MMP1, RCN3, GPR17, GBP5, PLAT, TM4SF1, RAB3B, SOWAHD, CD79B, CSF3, PTGFRN, MS4A3, CXCL16, SERPINB4, WNT9A, TNFAIP6, CD1E, ALDH2, GPNMB, TRIQK, ERG, STAB1, TCN2, TREM2, ARPIN, CDA, COL1A2, MPP1, SERPINE1, INKA1, GRIN1, NDST1, CALN1, HTR7, POU2AF3, SOCS3, RASD1, MITF, LRP3, CPLX2, GSDME, ZBED2, FCAMR, GDF15, P2RX2, CD209, CYP27A1, ABTB2, INHBA, IL17REL, SHD, PDPN, C2CD4A, SERPINA6, CSF1R, ZG16B, IL19, CD300LB, SOCS1, MS4A2, HES1, EPHB2, CRMP1, CFB, IL2, TMEM88, SUCNR1, OR6K3, ACOD1, TMEM121B, GFPT2, HIP1

Column: Table_3.xlsx-Sheet1-Name
Caption: unstimulated groups were obtained, of which 345 were up-regulated and 252 were down-regulated ( **Supplementary Table 3**)  Click here for additional data file
Genes (594): HAS1, KIF26A, IL20, RASAL1, IL1B, KREMEN2, MMP11, ARPIN, POU2AF3, TCN2, SERPINE1, DNER, MAS1, CD14, MAOA, SMOX, ZG16B, GLIS3, PRH1, MPZL1, PRL, TMIE, F3, CRMP1, TREH, UGT2B11, HGF, S100A8, CISH, CRISPLD1, TYROBP, LIPN, DNAJB5, MAP3K20, LHFPL6, PRKAG3, FERMT2, TIFAB, PDLIM7, DYNLT5, BAALC, HUS1B, GJA4, AKAP12, GDF15, CD300LB, SEMA3F, TNFSF9, MS4A3, CD276, CCL20, HPN, ELOVL7, CAVIN1, SIRPB2, LILRA1, ZFPM2, OR9A4, GPR162, CACNB3, ABTB2, RTN4RL2, FAM81B, INKA1, IL24, MAMLD1, LILRB1, HTR7, SOCS3, WNT9A, SLC22A1, SRGAP1, SPAG5, NOCT, HIP1, FAM216B, ALKAL2, GLIS1, LRP3, DUSP4, L1TD1, FCAMR, SLC49A3, MITF, GFPT2, CYGB, CYS1, PNMA8C, MMP9, GJB2, CNFN, CEMIP, GCM1, AK5, IL37, TRIM71, RTN4RL1, TAFA2, IFI30, TMEM139, IL23A, CREM, SLC2A10, NRCAM, CD69, HTRA1, RASD2, SPINK1, CST6, LHX9, CXCL10, NTRK2, ETV7, RNASE1, IQANK1, SUCNR1, LCN12, ARHGEF40, PDE4B, ANGPTL7, TMEM176A, GBP5, PLTP, ZMYND15, NR4A3, SLITRK4, PPARG, PLXDC2, KCNJ2, EBF1, ABCB5, CLEC4F, MRPS24, PKD2L1, CALCA, RTN1, CCL3, RAB3B, NIBAN2, CSF2, GBP1, TNS1, OR2B11, GADD45A, DTNA, GPR35, TOX2, GSN, LACC1, GAS2L3, NOTCH3, TRIQK, CFAP99, CARD9, AOC1, KLHL33, TPST1, DYRK3, MGST1, MMP10, LAMA3, PEG10, EGR4, RAB7B, HS3ST1, INSM1, THAP2, IGSF3, CLTRN, SLC37A2, NLRP3, P2RX2, SIK1, MSR1, P2RY14, CYBB, GPC4, MYOF, LRRC32, GEM, VPREB3, MSANTD3, MMP1, GJA1, PTPRN, EHF, CYP1A1, KLF5, TSLP, EVC, THBS2, SOCS2, RNF175, GAL3ST2, SERPINB4, OBSL1, PTGER3, NDST1, GALR2, EDN1, INSYN2A, G0S2, TNFAIP6, SHISAL1, C2CD4B, ROS1, FXYD6, NCF2, MUCL1, C1QTNF1, BAMBI, SCN1B, STRIP2, VSTM1, GCKR, DUSP5, CHL1, RFX8, MMP7, IL1RN, SDS, MYRIP, ALPK2, RHEX, TFPI2, IL2, ALDH2, SLC10A6, PRR16, RCN3, LAMC2, STON2, GREM1, P2RX6, COL16A1, IL19, FNIP2, TTLL13, MILR1, FJX1, IL6, DPYSL4, CALN1, CX3CR1, CALD1, MMP28, FCRL4, GGT5, NUSAP1, IRF1, STAB1, ENG, FRMD4B, RASD1, SLAMF1, DUOX2, SLC7A7, COL17A1, COL1A2, HES4, ACTN2, TMEM51, TNFRSF21, PTGS2, C5AR2, OLFM1, MARCKSL1, CMSS1, CD207, HNMT, KLHL13, MYCL, CD274, IL1R1, GPC5, ANKRD1, CLGN, CYP27A1, ENOSF1, PRAM1, CPXM1, SYT6, SERPINB7, GBP4, ALDH3B1, UCN2, IRF4, CXCL5, CXCL3, IL2RA, SPMIP2, ACOD1, SIGLEC9, E2F7, HES1, CDA, ZNF385A, BATF2, SMTN, IGLON5, LY6K, IFNG, LIF, PCSK9, B3GNT8, MRC2, FCER1A, MCEMP1, CNTNAP2, PHLDA2, CCL1, TGFB2, NEK6, FRMD7, COL1A1, C5AR1, HAS2, INHBA, GNG4, MMP3, GPR161, PTX3, OLIG2, NT5E, SMPD3, CLDN14, FPR3, PLAT, EEPD1, TRAF3IP2, PPP1R15A, CKB, KRT5, TM4SF1, SIGLEC15, TMEM121B, PLXNB2, CXCL16, COL26A1, IL36RN, NWD2, CD151, PMP22, BEX1, ST18, PGAP1, CLEC6A, CFB, SCN4A, CXCL1, FAM20C, TGFBI, FAM89B, M1AP, SGIP1, FSD1L, CXCL2, FABP5, ELL2, IL7, PCBP3, REM1, SH3BP1, ELFN1, DUOXA2, LRRC43, TBC1D30, AVP, TNNI2, CEBPA, SERPINB2, ARHGEF10L, PAPSS2, PLOD2, CCL3L1, HECW2, GRIN1, CLEC5A, HDAC10, ARHGAP20, LRFN4, TPBGL, RASSF8, RTP5, SDK2, LAMB3, CD1A, PALM2AKAP2, RNF223, TMEM176B, KL, CCR1, ITGA6, SLC29A1, PRDM8, EPAS1, CELF3, LONRF2, MS4A2, TFPI, CTHRC1, GPIHBP1, IL13, LPAR1, HMOX1, EYA4, NCF1, PDK4, CXCL9, CAMK1G, C11orf91, NPIPB6, ARHGAP22, MYO1B, IL12B, P3H2, IL1A, PYCARD, ELFN2, SLC26A9, ZNF503, TMEM88, RHCG, SPP1, CD163, OR2I1, IL22, SERPINA6, CD1B, NEDD4L, APOE, ZNF462, CD1C, TNFRSF9, LRRC15, NAV2, PLA2G4A, RAI14, FOXA1, LRRC25, OR6K3, CDKN2B, ULBP2, GPR17, COLEC12, NLRP12, MS4A4A, DLL4, MMP19, LAYN, KHDRBS3, EPHB2, PLD1, CXCL8, CSF3, TNFRSF11B, CLEC10A, TJP2, TNIP3, LINGO4, AREG, IL17REL, C1orf226, IGFN1, SERPIND1, FN1, SBK3, ERG, ANTXR2, GASK1B, CD79B, C2CD4A, MRAS, CUEDC1, PFKFB4, DDAH1, C11orf96, MGAM, TTLL10, CMKLR1, CYP2S1, KANK1, LPL, CD9, FSCN1, SAPCD2, DCSTAMP, SV2C, SCARF1, CYP3A5, TREM2, CACNA1D, NRG1, FAM124A, GNAT1, SLC6A3, IL31RA, TNF, CD1D, RNF152, CPLX2, TEX9, RGS1, BAHCC1, IL36B, ARNT2, ENPP3, CSF1R, CNKSR3, BCL2A1, FBP1, IL15RA, GSDME, IL36G, SHD, XCL1, CD209, CXXC5, TMEM255B, SSTR2, PPP1R14C, IL4, SOCS1, ABHD17C, BCL2L14, CD1E, CLEC4C, SH2B2, CLMB, HRH1, SACK1F, NPFFR1, OLIG1, MAFB, IGSF9B, NEU4, HCAR1, LRP1, KIF1A, NPL, PTGFRN, HMGA2, MEFV, STEAP4, STEAP1, SIGLEC7, NR4A2, XIRP1, PDPN, P2RY13, EPHB1, GPNMB, GPR4, MPP3, XCL2, ZBED2, CCL24, ECEL1, KCNE5, SLC8A1, CLEC7A, SCIMP, HAMP, DAGLA, RARRES1, BASP1, SLC7A8, TMEM150B, NFAM1, SCUBE1, MERTK, PTPRU, EPB41L4B, KCNJ11, EREG, SFR1, KCNE3, PCARE, PNKD, VCAN, MARCO, MPP1, LILRA2, NEURL3, GPRC5A, SEMA3A, RGL1, GAPT, ADAP2, MYMX, CDC42EP1, SIRPA, IL10, SOWAHD
